Source: Rummagene, which extracts columns of genes from supplementary tables. Genes are given as human symbols even where the study used another organism, and not in the table's order.

Genes (6): CNTN3 CNTN1 CNTN4 CNTN5 CNTN6 CNTN2
Column: NPR2-45-e12527-s001.docx-4-Protein

Paper: PMC11781355
